Paper: PMC11176970
Source: Rummagene, which extracts columns of genes from supplementary tables. Genes are given as human symbols even where the study used another organism, and not in the table's order.

Column: BLOODA_ADV-2023-011909-mmc1.pdf-0-Unnamed_0
Genes (11): CD34 CD38 CD7 IL2RB IL3RA IL7R KIT KLRB1 KLRD1 MME NCAM1

Column: BLOODA_ADV-2023-011909-mmc1.pdf-0-Unnamed_1
Genes (9): CD226 KLRB1 KLRC1 KLRC2 KLRD1 KLRF1 KLRK1 NCAM1 NCR3

Column: BLOODA_ADV-2023-011909-mmc1.pdf-0-Unnamed_2
Genes (11): CD34 EOMES IL2RB IL7R KIT KLRB1 KLRD1 KLRF1 KLRK1 NCAM1 TBX21

Column: BLOODA_ADV-2023-011909-mmc1.pdf-16-MB
Genes (22): APOC2 CD52 DSTN DUSP6 FXYD2 GNLY GSTP1 GZMA ITGAL KLRC3 LMNA LSP1 MKI67 NKG7 NME1 NPM1 NUCB2 TIMP1 TNFRSF18 TUBA1B XCL2 ZNF683
